Gene lists read by software from the paper's tables and supplementary files (Rummagene). Names were converted to human gene symbols, whatever the organism studied; row order is not kept.

Genes (5): GC, NPC1, LSS, PC, HYCC1
Column: oncotarget-09-13911.nxml--Tumor
Caption: The main characteristics of the nine studies are summarized in Table **1**  The characteristics of studies included in this meta-analysisTotalGCNPCPCOSCESCCHCCCSCC

Paper: PMC5862625
